Gene lists read by software from the paper's tables and supplementary files (Rummagene). Names were converted to human gene symbols, whatever the organism studied; row order is not kept.

Genes (9): ATP5PF, F10, F11, F2, F3, F5, F7, F8, F9
Column: ijms-12-01146.nxml--Fractions
Caption: **Table 3**  Comparison of the mean degree of polymerization (mDP) estimated by acid catalysis and MALDI-TOF mass spectrometryF2F3F4F5F6F7F8F9F10F11

Paper: PMC3083696
